Paper: PMC7131892 (part 98 of 222)
Gene lists read by software from the paper's tables and supplementary files (Rummagene). Names were converted to human gene symbols, whatever the organism studied; row order is not kept.

Column: NIHMS1554664-supplement-Sup_DataSet_4.xlsx-GO_BD_AB-Unnamed_70
Genes (92): ABL1, ACP4, ACP5, ADAP1, ANK3, ANKRD27, ARRB1, ASCL1, ATAD1, BANK1, CA2, CALM1, CAMSAP2, CAV1, CHRNA6, CLIP1, COXFA4L2, CRX, CYLD, DAB2IP, DDX23, EDC3, EFL1, EGR1, ENPP1, FBXO7, FLT3LG, GNAI2, GOSR2, GPR156, GREM1, GSK3A, GSTA4, HCN1, HSD3B7, ICAM1, IGSF21, IST1, KCNA5, KCNE2, KIF1C, MAGOHB, MAMSTR, MAPKAPK5, MDH2, MEFV, MESP1, MIF, MMP14, MPP2, MYH2, MZB1, NDOR1, NEGR1, NEK6, NLK, NPPB, NUP205, OPTN, ORC4, P2RX4, PADI4, PAX2, PDE9A, PIBF1, PIK3CG, PLCG1, POP5, POU3F2, PPM1F, PPP1R14D, PTN, RFWD3, RHOV, RP1, RTN4, SEMA6A, SKOR1, SLC25A12, SLC6A2, SRF, SYT2, TERT, TFPI2, TGFBRAP1, TNPO1, TPX2, TUBGCP4, UBQLN4, UCN, XPO1, ZNHIT1

Column: NIHMS1554664-supplement-Sup_DataSet_4.xlsx-GO_BD_AB-Unnamed_71
Genes (93): ABLIM1, ACOD1, ACTN4, ADCY7, ADGRB1, ARNT2, ATP6V1B2, AUP1, BBS4, CACYBP, CALM3, CHRNB4, CNR1, CNTN4, CORO2B, COXFA4, CRH, CTNNB1, CYLD, DIS3, DNAJB6, DPYD, DUSP6, EFNB2, EIF4A3, EZH2, EZR, FBXO2, FEN1, FES, GCK, GCN1, GHRHR, GLIPR1L1, GNAO1, GOSR1, GRAP, IL7, INPP5B, ITGA5, ITGA6, JAG2, KAT8, KCNA1, KCNV1, KIF1A, KIF3A, KLHDC3, LEPR, LSM1, MEIS3, MET, MEX3B, MOGAT2, MTOR, MYH7, NCSTN, NKX3-1, NSFL1C, OR10H4, PDGFB, PIBF1, PIK3CG, PLA2G1B, PLIN3, PRR14, PSMC2, PTPRZ1, RAB2A, RARB, RBBP4, RGS14, SCAMP2, SFRP1, SH3BP1, SLC34A1, SMPD1, SNX10, SORL1, SPRY2, TBC1D4, TCP1, TECR, TGOLN2, THRB, TNFAIP1, TRIM33, TSC1, UBIAD1, UBR4, VPS54, WNT5A, ZAP70

Column: NIHMS1554664-supplement-Sup_DataSet_4.xlsx-GO_BD_AB-Unnamed_72
Genes (91): ACADM, ACADSB, ADH5, ADIPOR1, AGFG2, AHR, ANKRD10, AP2M1, AREG, ATP1A1, BAG5, BIRC5, CAPN3, CAV1, CAV3, CES3, CLASP2, CLU, CNR1, CRYAB, CYLD, CYP3A5, DBP, DCAF17, DDX19A, DLG4, DPYSL2, EEF1D, EIF4ENIF1, EMILIN1, EPX, FOXO3, GPRC5B, GSTP1, H3-3A, HACE1, HERC1, HES1, HOMER2, HPCA, HSP90B1, HTR3C, HTRA2, IGF1R, KCNT1, KDM4C, KIF21B, LRFN3, MAP1S, MAPK3, MINPP1, MTAP, MYO1B, MYO9B, MYT1L, NOD2, NTRK2, NTRK3, PDE10A, PDS5A, PIAS2, PMP2, PPP1R13L, PPP1R3G, PVALB, PXN, RABAC1, RBPJ, REEP2, RELA, RGS12, RGS17, RTRAF, SAR1B, SART1, SCN3B, SLA, SMAD7, SMURF1, SNCA, SPAG1, SSR1, STXBP1, STXBP5L, TNFRSF10C, TRAK1, TRIM8, TXN, UBXN1, VPS53, ZNF593

Column: NIHMS1554664-supplement-Sup_DataSet_4.xlsx-GO_BD_AB-Unnamed_73
Genes (92): ADCY2, ADCY7, AMD1, ARHGEF7, ASPH, ATG16L1, ATP1A4, AURKA, BARHL2, BEST1, BMF, CACYBP, CAMSAP1, CCL21, CEP162, CES2, CHMP2B, CMTR2, COL5A2, CPLX2, CTSC, DENND1A, DLC1, DRD2, DUSP5, EFNA5, ESRRA, ETV2, FCN1, FLT3LG, FOXP1, GALE, GGT5, GPR161, HARS1, HES5, HRC, HSPA2, HSPB1, HTR1A, IGF2, INA, KIF17, LHPP, LMNA, LRP8, LRRC38, LY6H, MACF1, MIA3, MUL1, MYO5C, NPR2, P2RX3, P2RX7, PDPK1, PLK2, PPDPFL, PPP1R3E, PPP3CB, PRKAG2, PRMT5, PTEN, PTPRS, PYCARD, RAB3D, RPN1, SETD3, SOAT2, SPECC1L, SPOP, SRP9, STIP1, SYTL2, TAF6L, TBC1D13, TBC1D2, TGFB2, TGIF2, THADA, TLL2, TNFRSF10A, TRIM37, TUBB4A, TXNRD3, UNC5A, VPS18, VPS72, YWHAB, YWHAE, ZFP36L1, ZRANB3

Column: NIHMS1554664-supplement-Sup_DataSet_4.xlsx-GO_BD_AB-Unnamed_74
Genes (90): ARL6IP4, ATF4, BAG1, BLOC1S6, CAT, CCT7, CHMP5, CHRM1, CLIP1, CPLX2, CPN1, CRTC1, DAG1, DAZL, DENND1A, DLL1, DLX5, DSP, DUS2, DUSP6, EGR2, EHD1, EXOSC10, FBP2, GNAT1, GNB1, HDAC5, HMGB2, HTR1F, INS, IPO11, IPO7, ITGB1, JCAD, KCNJ4, KDELR1, LRRC52, LYNX1, MPPE1, MTMR4, MYH9, MYOCD, NANOS3, NHERF1, NPHS2, NQO1, NRG2, NSFL1C, NVL, P2RX4, PARD6A, PFKFB2, PIP5K1B, PITPNM2, POMGNT2, POU3F2, PPP1R14A, PPP6R3, PSMD6, RAB13, RAB3D, RASD1, RBBP6, RELB, RIPK2, RNF19B, RNF6, RTN4, SEMA4G, SERPINE1, SHC1, SIX2, SLC2A1, SLC45A2, SOS2, SP3, SYBU, SYDE2, TBCA, TBX1, THBS1, TJP1, TNRC6A, TRIM67, TXNRD1, UPB1, USO1, USP6, WNT11, ZNF326

Column: NIHMS1554664-supplement-Sup_DataSet_4.xlsx-GO_BD_AB-Unnamed_75
Genes (89): ACKR3, ACSL3, ADCY6, AKR1A1, AKR1C4, AKT2, ARF4, ARHGAP21, ATF1, ATOH1, ATR, CD300A, CDC6, CDK5RAP3, CHRNB2, CNN1, CPT1A, CSK, CTSB, DAAM1, DDO, DLAT, DNAJB9, DNM1L, DRD3, DYNC1LI2, DYNLL1, EDN1, ERRFI1, ESR1, FBXO2, FEZF1, FGB, FGF5, FGF8, FOLR1, GATA3, GFRA3, GGT1, GNAI2, GRIA1, GRIA2, GRM5, HAMP, HIF1A, HTR1D, ID2, IGF1R, IL6R, KCNV2, KIF3A, LEP, MAPK11, MAST2, MRM3, MTMR9, NANOS2, NCALD, NRP1, NUP35, PITPNM3, PPP1R9B, PRDM9, PRXL2A, RAB3A, RGMA, RIPK2, RPTOR, SF3A3, SHTN1, SIRT1, SKOR2, SRPRB, STAR, SULT1A1, SUPT6H, SYNE1, SYNGR4, SYT8, TFEC, TNFRSF8, TNN, TUBA1B, UCP1, VAMP1, VCP, YWHAZ, ZNF521, ZW10

Column: NIHMS1554664-supplement-Sup_DataSet_4.xlsx-GO_BD_AB-Unnamed_76
Genes (90): ABL1, ACAD11, AGO1, AKT1, APOE, ATF1, ATP5F1E, AURKA, BNIP3L, BRINP1, C15orf62, CAMTA1, CD2, CDC23, CENPN, CHAC1, CHRM4, CKAP2, CLIC4, CLU, COBL, CRH, DCDC2, DLX2, DOC2A, DOCK3, EIF2A, ESR1, ESRRB, FBXO6, FGF2, GGTLC2, GTPBP10, HOXA5, HSD3B7, IDO1, IL24, IQSEC3, JPH3, KCNC2, KCNH3, KLHL24, MAP1B, MAP2K1, MAPK12, MARVELD3, MAVS, MET, MTMR4, MYL9, MYO9B, MYOD1, NHERF1, NPPA, NSD2, NTM, OLIG2, OLIG3, PLA2G4F, PNLIP, PNRC2, POP7, PPP1R9B, PRDX5, PRNP, PRPF39, PSMC3, PTH1R, RAB11FIP3, RAB20, RAB3D, RABGGTA, RAD51C, SDHD, SLC26A7, SLC2A9, SMARCAD1, SYT10, TBC1D12, TGFB1, TJP1, TNFRSF10A, TOP3A, UCHL1, UGT2B15, UNC13A, VWF, WHAMM, WRNIP1, YWHAZ

Column: NIHMS1554664-supplement-Sup_DataSet_4.xlsx-GO_BD_AB-Unnamed_77
Genes (88): AGTRAP, ALOX12, ANGPT2, ASIC1, ATXN7, BECN1, BST1, CBLC, CCKAR, CDC20, CFL1, CHAF1A, CHRM2, CHRNA2, CHRNA5, CIITA, CYP2D6, DDX23, DMAC2L, DNAJB7, DUSP3, EFNA2, EGF, ESYT2, GIMAP2, GIT1, GNRH1, GRTP1, GSX2, HIRA, HSPB1, ITGA4, IZUMO1R, KCNMB4, LLGL1, LRRFIP2, MAG, MAPK8IP1, MCM8, MICAL3, MRRF, MSH2, MYH8, NCOR1, NDUFS3, NEK5, NFKBIB, NRF1, NRGN, NTRK2, NTSR1, P2RX1, P2RX3, P2RX7, PPARGC1A, PPP2R3C, PREX1, PRPF40A, PRXL2B, RAB3A, RANBP1, RBM11, RCAN2, RER1, RPH3A, SCN3B, SEC11C, SEC24D, SELENOS, SERP1, SFRP1, SLC39A4, SLC9A4, SNRNP70, SPRY2, STX2, SULT1A2, TGFA, TNNC2, TNR, TPP1, TPX2, TRIM28, TRPM4, WASL, XRCC5, YTHDF2, YWHAG

Column: NIHMS1554664-supplement-Sup_DataSet_4.xlsx-GO_BD_AB-Unnamed_78
Genes (88): AKAP8, ATP1A1, BAMBI, C1QBP, CAMSAP1, CDC37, CDC42SE1, CNGB3, CNOT7, CNTN2, COMMD9, COPE, CTNNB1, CYP2A13, DNAJB1, DRD2, DUSP10, EPM2AIP1, EPS8L2, EXO1, EZR, FGF7, FSCN3, GAB1, GAK, GRXCR1, H3-4, HAMP, HAUS4, HDAC1, HELB, HOXC10, HPCA, HSP90B1, IKBKB, ITGB1, KCTD10, KIF16B, LAG3, LGALS1, LRP12, MED1, MEF2C, MEOX2, MPZ, MTOR, MYH10, MYOM1, NAA40, NDUFS7, NSFL1C, ODF2, OR6T1, OXTR, PANK2, PIK3CA, PKD2, PPP1R14B, PRKCD, PRODH2, PRPF40A, PTPRA, RAB11FIP2, RACGAP1, RANBP1, RAPGEF2, RUNDC3A, SATB1, SCN2A, SCO1, SEC24A, SERPIND1, SLC24A2, SMAD4, SOCS5, SSPN, SYT16, TADA3, TBC1D10A, TRAP1, UBE2G1, UBE3D, URGCP, VAPA, VTI1A, XBP1, YTHDF1, YWHAE

Column: NIHMS1554664-supplement-Sup_DataSet_4.xlsx-GO_BD_AB-Unnamed_79
Genes (85): ABL1, ACTR3C, AKAP10, APOBEC1, ARHGAP45, ARL6, ARRB2, ATP5IF1, BET1, BIRC5, CACTIN, CALM3, CALR, CBY1, CDC45, CENPT, CENPX, CHEK2, CUBN, DCAF4, DDT, DHX36, EFNA5, EIF2S1, ENPP1, FLRT3, GDF5, GFI1B, GLI3, GNA13, GPER1, GRID2, GSTM2, GUF1, INO80, IRAK3, KCNG4, KCNS3, KIF13B, KLC4, KLF2, KLHL22, MCAT, MST1R, MTPN, MYBPH, MYH3, MYL12A, NBAS, NEUROG1, NLN, NTRK2, NUMBL, OR5T1, P2RX3, PANK1, PPARGC1A, PPCS, PPIB, PRDM15, PREX1, PRMT8, PSMD1, QARS1, RASIP1, RFFL, RGS9, RHEB, RNPS1, RTN4, RUBCN, SCN7A, SGSM2, SH3BP1, SORCS3, SOX2, SYT11, TCIRG1, TGFA, TOP1, TPT1, TSPAN2, UBA5, UBXN2A, UCHL5

Column: NIHMS1554664-supplement-Sup_DataSet_4.xlsx-GO_BD_AB-Unnamed_80
Genes (85): AAAS, AACS, ALDH1A1, ALOX12, ARFGEF2, ASIC1, ATP1A1, BCL7B, CACYBP, CALCA, COL7A1, DDX10, DEPDC5, DMC1, DNM1, EDEM1, EIF4ENIF1, ERBB2, EVI5L, FSHR, GP1BA, GRPEL1, HCN4, HOMER2, INPP4B, INTS6, JPH3, KCNA1, KCNAB1, KCNMB3, KDR, KIF15, KLHL29, LHX2, LIPA, LRFN3, LRP4, MACF1, MAPK1, MCOLN2, MSH2, MUC6, MUL1, MYH11, MYH8, MYO18B, MYO1C, NPTN, NSMF, OR5T2, PAICS, PARP2, PDGFB, PFKFB2, PIK3R2, PODN, PPP2R2D, PPP2R3C, PRKN, PSMD2, PTK2B, PTN, QRICH1, RAB11FIP3, RICTOR, SCAF8, SFRP2, SIRT3, SLC2A1, SLF1, SOX1, SPATA13, ST3GAL4, STX1A, STX1B, STX3, SUDS3, TGFB1, TRIM71, TUBB2A, UGT2B11, UHMK1, VAX1, VPS11, XBP1

Column: NIHMS1554664-supplement-Sup_DataSet_4.xlsx-GO_BD_AB-Unnamed_81
Genes (82): AICDA, AKNA, AKT1, AMN, ANKLE2, APC, AS3MT, AVPR1A, CAMKK2, CARD8, CASP2, CCNB1, CCT3, CHRM5, CIB1, CLIC4, CORO1A, CORO2A, CPEB1, CPT1A, DALRD3, DNAJB2, DRD2, GABPB1, GSK3A, GTPBP4, HAUS4, HDAC1, HIF1A, HOOK2, IL5RA, KBTBD7, KCND3, LIM2, MAP3K1, MAPT, MAS1, MELK, MTOR, MYH10, MYO18B, NKX2-1, NRGN, OR56A4, P2RX6, PAAF1, PBLD, PCK1, PDGFB, PELO, PGR, PLEKHG2, PPAT, PPM1F, PPP6R3, PRKAR1A, PROX1, PRR12, PTPRJ, RAPGEF2, RNF112, RNF6, RTN4RL1, SBF1, SCARB2, SH3BP5L, SLC11A2, SLC6A1, SMARCC1, SMURF1, SRMS, STAU1, STX5, SUMO3, SYTL1, TBX1, TFG, TNIK, TUBB2B, VAV1, YKT6, YWHAB

Column: NIHMS1554664-supplement-Sup_DataSet_4.xlsx-GO_BD_AB-Unnamed_82
Genes (85): ADGRD1, ADORA2A, AKR1C1, ALDH5A1, ALOX12, APOA5, ARF4, ATP5F1B, CBLC, CBY1, CENPS, CPEB1, DNAJA3, DNM1, ENG, EXOC1, EZR, FASTKD5, FICD, FUBP3, GBA1, GNMT, GORASP1, GRIA1, GRIN2A, HAMP, HAX1, HSF1, HSP90AB1, IKBKB, KIF14, KIRREL3, KIT, KRT8, LATS2, LRRC8C, LRRTM4, LSR, MC4R, MET, MIEF1, MPL, MTHFD1, MYBPC3, MYH11, MYH9, MYO1G, NFASC, NLRP1, NSUN3, NUSAP1, OPRK1, PATL2, PDGFB, PDIA3, PF4V1, PFN1, PHC1, PIP5K1C, POLN, POU3F2, PPA2, PRKCG, PRNP, PTPMT1, PTPN22, RAB17, RABGEF1, RET, RTN4RL2, SEPTIN4, SGF29, SGSM3, SKIL, SKOR2, SORBS1, SPOP, SRP19, STYXL1, SYT14, TBC1D30, TGM3, TOR1B, TXLNB, TXNDC17

Column: NIHMS1554664-supplement-Sup_DataSet_4.xlsx-GO_BD_AB-Unnamed_83
Genes (86): ACOT13, ACVR1B, ADCY4, ADGRL3, AKAP9, APBA1, APOA4, APOBEC3G, AVP, CAMK1, CAV1, CDK5RAP2, CHRAC1, CNN3, COG7, CORO2B, CREB3, DAB2IP, DCAF10, DGKI, DNLZ, DSP, EDC3, ENC1, EP300, FEZF1, FLNB, GATA3, GOT2, GPRC5B, GRK4, HAP1, HAUS2, HMGXB4, HNRNPU, ISY1, JPH4, KCNA1, LGMN, LRRC8D, LYPD6, MAP2K2, MTNR1A, NF2, NIBAN2, NLRP12, NME2, NOD1, NRP2, NUBP2, NXNL2, OPRM1, OR10J5, OTOF, P2RX3, PIK3R1, PPP1R1C, PPP1R27, PPP3CA, PRKAR1A, PRKCI, PRMT5, PTCH1, PTPN5, RANGAP1, RAPGEF4, REST, RIC8B, RNF8, RPA1, RUVBL1, SERPINA3, SERPINE1, SLC24A2, SLC3A2, SLC6A4, SMCR8, SNAPIN, SYTL3, TEKT2, TUBD1, TWF2, UGT1A9, USP7, ZFAND2A, ZFYVE27

Column: NIHMS1554664-supplement-Sup_DataSet_4.xlsx-GO_BD_AB-Unnamed_84
Genes (83): ABCA1, AHCY, AKAP9, AKT1, ALKBH1, APOBEC3D, APOE, ASB2, BAG2, BIN1, BNIP3L, BRAF, CBFA2T3, CDKN1B, CFL1, CMTR2, CNTNAP2, CSRNP2, DDHD1, DENND1A, DERL1, DRD1, DUSP10, EFHC1, EGFR, EHD1, EZR, FASN, FGF6, FMC1-LUC7L2, FNIP1, FOXA2, GLP1R, GPM6A, GRIA1, GSTP1, HHEX, HIP1, HOOK2, HSPB1, IGF2, IMPACT, ITGA4, KIF13A, LHX3, MAPK8, MDM2, MYO1G, MYT1L, NAP1L5, NPR1, NR4A3, NRN1L, PKD2L1, PPP1R2, PPP1R9B, PRKAG1, RAD23A, RASD1, RIN3, RMDN3, RNF11, SEC23IP, SIRT1, SNAP47, SORCS3, SPRY4, SPTBN2, STXBP1, SUMO2, TCAP, TERF2, TGFBR1, THG1L, TJP1, TKT, TNRC6B, TRAF2, TRPV1, UGT1A10, UNC13D, WFS1, ZNF451

Column: NIHMS1554664-supplement-Sup_DataSet_4.xlsx-GO_BD_AB-Unnamed_85
Genes (83): ACAD10, ACOT8, ACSBG2, ADGRG6, APOB, ASTN1, ATF4, BBS1, BLM, CCNB1IP1, CD300A, CDCA2, CDK5RAP2, CHGA, CHRM5, CHRNA5, CNIH2, CSF3, DAG1, DDX28, DLL1, DRG2, EFHC1, EIF5, GAS6, GATA3, GET4, GNG13, GOSR2, GTF2H5, HPS5, IFT74, JAK2, KCNH1, LRFN1, LRPPRC, MAPK8, MED20, MEX3A, MFHAS1, MLPH, MYH1, MYO6, MYO7A, NFATC4, NPTN, NPY, NUP50, OXA1L, PACS1, PCNA, PDCD6IP, PLET1, PPARGC1A, PRDM13, PSMD13, PXDN, RAB11FIP1, RAPGEF1, RARA, RBX1, RHEB, SCNN1A, SERINC5, SFRP2, SGCE, SLC22A5, SMAP1, STXBP4, SUB1, SYNJ1, SYT2, TANK, TGFB1, TGFB2, TLN1, TMOD1, TNN, TNS2, TSPYL6, TUBB2B, UBASH3B, VPS18

Column: NIHMS1554664-supplement-Sup_DataSet_4.xlsx-GO_BD_AB-Unnamed_86
Genes (81): ABL1, ACAP2, ACSS2, ACY1, ADORA2A, ARHGAP5, ARPP19, ATP5F1C, BRD8, BTG2, C9, CALCA, CATSPER1, CCR6, CD55, CHRNB1, CNTNAP1, COL1A1, DAAM1, DAZAP2, DCTN6, DLG4, DNAJB5, DPP10, GCOM1, GNG11, GOSR1, HCN3, HSP90AB1, HTR2A, HTR3E, IGHMBP2, INHBA, KCNC1, KIT, KLHL31, LDLRAP1, LMNB2, LSM14A, MALSU1, MAPK8, MRTFB, MTDH, MYH3, MYO7A, NCOA1, NFATC2, NUSAP1, POLR3C, PPARD, PPM1H, PPP2R1A, RAB3GAP1, RAB5C, RANBP1, REC8, RPS6KA5, RPS6KB1, SESN2, SLC38A1, SOX18, SPN, SPOCK1, SPTBN5, SRC, STAM, STAT3, STK39, STX3, SUPT3H, TBC1D2, TBCK, TCP1, TLX1, TMED10, TNIP1, TNP2, TRIM54, UCHL1, VWF, YIF1A

Column: NIHMS1554664-supplement-Sup_DataSet_4.xlsx-GO_BD_AB-Unnamed_87
Genes (80): ABHD17A, ACLY, ARL3, BRSK1, BSG, CCL2, CD40, CNIH2, CNIH3, COX6A1, DERL1, DGKI, DOK5, DPYSL3, DYNC1I1, ECT2, EFNA5, FSHR, FUT5, GNAQ, GNGT1, GOLGA2, GRM5, H1-8, HAS3, HTR3D, IGSF10, ITPKA, JAK2, KCNA2, KCNE3, KCNN1, KLHL2, KLHL22, LRP1, MACROH2A1, MAGI2, MAIP1, MAPK14, MAPK8IP1, MED1, MYBL2, MYLK2, MYO1C, NASP, NFKB1, NRP1, NTNG2, OLIG2, PDE10A, PITX3, PPM1A, PRIM1, PSMD12, PTPN6, PTPRJ, RAP1A, RAPGEF2, RASSF7, RND2, RNF112, SATB1, SELENOS, SEMA7A, SH2B3, SLC11A2, SYNGR2, SYT4, TBC1D12, TCF7L2, THBS1, TNNT1, TOPORS, TRIM54, TUBGCP4, UGT1A7, USP6NL, VDAC2, WNT11, ZNF830

Column: NIHMS1554664-supplement-Sup_DataSet_4.xlsx-GO_BD_AB-Unnamed_88
Genes (78): ADCY3, APOE, ARFGAP1, ARRDC3, BBS2, BCL6, BMP7, BMPR1B, BRAF, CABP4, CAMK1, CAMTA2, CHD8, CHRNB2, CRBN, CRYAB, DOC2A, DUSP2, EFTUD2, EIF5A2, FA2H, FRG1, GCH1, GJA1, GNAS, HDAC5, HIP1, HPCA, IFT20, IL12RB1, INSR, ISY1, JAM3, KCNG2, LRPPRC, LRRC19, LRRC4, LYPD2, MAP2K1, MTOR, MYO9B, MYOM1, MYPN, NECTIN1, NME1, NPRL2, NT5DC3, OR10H1, PARP1, PDCD4, PEX7, PIK3R2, PPP1R26, PREB, PRKAA1, PRRT2, PTPN6, PTPRJ, RAB1B, RAB5C, RANBP1, RFC3, RIMS3, RIPK1, SESN2, SIPA1L3, SLC26A6, SNAP29, SNF8, SPG7, SPTY2D1, STX1B, TH, TNS2, TRAF2, TTLL8, UGT1A4, ZNF703

Column: NIHMS1554664-supplement-Sup_DataSet_4.xlsx-GO_BD_AB-Unnamed_89
Genes (79): ABCG1, ABL1, ADGRB3, ADTRP, AMPD3, AREG, ARHGEF7, BMP4, C2CD2L, CDC25B, CHRNA10, CIT, CKB, CNGA3, CORO1C, DLX4, DNM1L, ECT2, EFNA1, FBH1, FBP2, FBXL12, FOXO1, GNAI1, HBEGF, IFT27, ITGB1, KAT2B, KCNB1, KCNIP1, KIF21A, KLC2, LAMTOR3, LRPPRC, MAP1S, MAPK1, MAPK8IP3, MLYCD, MREG, MRTFA, MTPN, NCK1, NFATC4, NR4A2, NSUN6, OR13F1, P4HB, PANX1, PARP16, PDE4D, PDXP, PF4V1, PLA2G3, PPP3CA, PRKAA1, PSMB10, RAB34, RAB4A, RANBP1, RHAG, RNGTT, RTKN, SHANK1, SMAD7, SMC5, SOCS3, SPRN, TLR9, TMEM109, TMOD3, TRIM54, TRPV4, TSPYL5, USF2, USP14, VTI1A, XPOT, YES1, ZC3H12A

Column: NIHMS1554664-supplement-Sup_DataSet_4.xlsx-GO_BD_AB-Unnamed_90
Genes (79): ABHD17A, ABI2, ADAR, ANAPC13, AQP1, ASIC1, CACNB4, CCL22, CCT2, CDH11, CEMIP, CHRNA7, COBL, COPG1, CORO1C, COX7A2, CPE, CRCP, DDT, DDX18, EHD1, ELMOD3, FAF1, FBXW7, FEZF2, FGF1, FLT1, G6PC1, GPC2, H2AZ2, HLF, HTRA2, HTT, IL18, IRAG2, ITGB3, KANSL3, KATNB1, KCNH5, KDM6B, KIF11, KIF3B, KLF5, LAMP1, LDHA, LMTK2, LRP1, MAPT, MBIP, MBOAT7, NAA15, NFKB1, NPM1, ORC3, PHACTR1, PICK1, POLR3H, PPP1R9A, PPP2CA, PPP3CA, PRR4, PRR7, PSMB11, PTK2, RABGAP1L, RIMS2, SEC31A, SHANK2, SKIL, SNX9, SRF, SUN2, TBC1D10A, TMEM108, TRIM16, TRPV4, VAMP5, ZACN, ZMYND8

Column: NIHMS1554664-supplement-Sup_DataSet_4.xlsx-GO_BD_AB-Unnamed_91
Genes (76): ABCE1, ACADL, ADPRHL1, AKR1C2, AP1B1, ARL3, BMP2, CALM1, CALR, CAV2, CCL17, CHMP4B, CLCN3, CNKSR3, CORO1A, CPLX1, CRIPTO, CUL4A, CYTH4, DCANP1, DDA1, DHX9, DNMT3B, EIF4G2, EN1, FGF9, FSCN3, GFAP, GP1BA, GPER1, GPN3, GPR21, H2AC25, HRG, HTR2B, IDH3A, IPO4, ITPKA, KCNC3, KCNK4, KIFC3, LRP5, MARS2, METAP2, MYO1F, NAP1L1, NIN, NKX3-2, NNT, PCDH17, PCGF1, PCNA, PDGFRB, PERP, PPARGC1A, PTP4A1, PYCR3, RAB3GAP1, S100B, SCN4B, SCNN1A, SELENOK, SELENOS, SH3RF1, SLC12A5, SLC26A1, SSH2, STK4, TMBIM6, TPM1, TPST1, TRAPPC6B, TRPV4, TTLL1, UNC13A, XBP1

Column: NIHMS1554664-supplement-Sup_DataSet_4.xlsx-GO_BD_AB-Unnamed_92
Genes (74): ACOT8, ACTR2, ACTR3C, ADAM8, AFG3L2, AMBRA1, ARPC3, ATP6V1D, AXIN1, BRSK1, CAV1, COX5B, DUSP19, EFNA4, EHHADH, FGF12, FIG4, FOLR1, GAS6, GNAI2, GPI, GRIN2A, GRINA, GSTM1, HIP1R, HMOX1, HRH1, IL10RA, KCNC4, KDM3A, KIF21A, KLHDC7B, MAK, MAP1LC3B, MAPK3, MBTPS1, MICALL2, MKKS, MTOR, MYOM3, NCOR2, NEFH, NTSR1, OXTR, PDIA3, PER2, PML, PPP6C, PRKAR2A, RARA, RERGL, REV1, RGS16, RICTOR, SBF1, SETD2, SLC24A5, SNCA, SOCS1, SOCS5, SOS1, SOX6, SRF, STAU1, STX8, TESC, TIFAB, TRAF3, TRMT9B, TRPV4, UCHL1, UCN, UNC5D, VPS8

Column: NIHMS1554664-supplement-Sup_DataSet_4.xlsx-GO_BD_AB-Unnamed_93
Genes (74): ANXA6, ARFGEF3, ARK2C, ATF2, ATP6V1A, BCL11B, CAMKK2, CASQ1, CCL22, CD86, CDK5, CEP192, CHRNG, CNEP1R1, CNTN2, CTH, CYP27B1, DET1, DLG4, DRC4, ELK3, ERRFI1, FDXACB1, FLCN, FOXF1, GALR2, GAS2L3, GCNT2, GGCX, GID8, GLRA1, GMPR, GSTM3, H3C13, HDGF, INKA1, KAT7, KCNH1, KIAA0586, LETM2, LY6L, MYH9, MYL2, MYL7, NPRL3, NRG1, PACS2, PAQR3, PDGFB, PEX5L, PHB1, PIK3AP1, PRKAA1, PRKD1, PRNP, PRPF40A, RAB17, RAB5B, RAD51AP1, RBSN, RPLP0, SIX3, SQSTM1, STX1A, SYNE1, SYT10, TAB1, TGFB1, TMED10, TMUB1, TSPO, UBE2D2, VEGFA, VPS11

Column: NIHMS1554664-supplement-Sup_DataSet_4.xlsx-GO_BD_AB-Unnamed_94
Genes (71): ADCY3, ALDH1A3, ANXA1, AUTS2, BAG4, BLM, CAMK2N2, CCL17, CCL20, CDH5, CDH9, CHD5, CHRNA4, CREB3L4, CUX2, DSCC1, EP300, EPM2A, ERBB2, FOXP2, GAPDH, GBP1, GRIN2C, GRIN3A, GRK4, H2BC21, HAS1, HIF1A, ICAM1, INPP5K, KATNB1, KCNN3, KIF2B, KLHL24, LBX1, LTBR, MAP1LC3B, NAPB, NIN, NRG3, PARP14, PDE4B, PIKFYVE, PPEF2, PROC, PROS1, PRR7, PSMB5, RAB35, RAB8B, RAG1, RGCC, RIGI, RPL27, SGSM3, SIPA1L2, SLC26A7, SND1, SNRPD1, STX2, STX5, SYT11, SYT9, TAF6, TPM3, TRAF7, TRIP4, TSC2, TUBA1A, TULP1, UBXN2B

Column: NIHMS1554664-supplement-Sup_DataSet_4.xlsx-GO_BD_AB-Unnamed_95
Genes (72): ACADL, ACTA1, ACTA2, AHR, AICDA, APEX1, ARG1, ARHGEF10, ATP5PD, B2M, BCAT2, CACNA1B, CAV3, CD36, CDH6, CENPW, CEP170, COPZ1, CSF2RB, CSNK2A1, DCAF15, DHODH, DLG4, DUSP22, EEF2, ELFN1, EPM2A, GPR52, GUCA1C, H1-10, HDAC1, HIF1A, KCNC3, KCNIP3, KCNQ5, KIFC3, KLC1, MAP1A, MAP3K11, MAPK14, MKKS, MYBL2, MYEF2, MYO5A, NRBP2, NRG1, PDIA6, PEX13, PHACTR1, PPP1R3D, PRKCD, PTPRF, RFX4, RGS4, RHAG, RIT1, RNGTT, RTN4RL1, SH3RF2, SHANK2, SLC18A3, SMO, SRSF5, STXBP3, SYT4, SYTL3, TFAP4, TP53, TSC2, TSNARE1, ZAP70, ZNF365

Column: NIHMS1554664-supplement-Sup_DataSet_4.xlsx-GO_BD_AB-Unnamed_96
Genes (72): ABCC1, ADORA1, ANKFY1, AP1G1, ARF4, ASH1L, CAP2, CHRNG, DISC1, DNA2, DRC4, DRD2, DUSP2, ESR1, FEZF1, FLRT1, GAPDHS, GCG, GPLD1, HDAC1, HNRNPA1, HRG, ITGB3, ITPKB, JPH1, KCNJ13, KIF1C, KIT, LIMK1, LRRC4B, MOBP, NPM3, NR2E1, P2RY11, PAPSS1, PEAK1, PECR, PKD2, PPP2CA, PROCR, PSEN2, RAB11A, RAB23, RAB3GAP2, RAB5B, RAE1, RALB, RANGAP1, RPS6KA5, RSPO4, RTN4RL2, SASH1, SCAF8, SDS, SEMA6C, SEMA7A, SESTD1, SLC8A1, SMYD3, SNAP25, SORT1, SRF, SRP68, SRPRB, SYT12, TBC1D17, TCL1A, TFEB, TRIM21, UBXN4, UVSSA, VPS39

Column: NIHMS1554664-supplement-Sup_DataSet_4.xlsx-GO_BD_AB-Unnamed_97
Genes (71): AKAP9, AP1M2, ARHGAP21, ATL2, BTBD3, CACNA1C, CALM2, CAPZA1, CCKAR, CEBPE, CHP1, DAP, DLG4, ECT2, EFNA3, FERMT1, FHL2, GDAP1, GRIN2B, GRM5, GUCA1B, HBS1L, HSPD1, IFT52, ITGB1BP1, KIF2B, KRAS, MAPK8IP3, MAS1, MDM2, MYH15, MYO18A, NAP1L1, NCOR1, NICN1, NPY4R, NRG2, OGDH, OLFM2, P2RX4, PDGFRB, PDIA3, PHB2, PINK1, PPARD, PTPN2, RAB35, RASAL3, RPSA, SCN5A, SCP2, SFPQ, SLC9A2, SMARCAL1, SOS2, SPOPL, SPRED1, SRF, STIP1, STX3, STX4, SYNPR, TELO2, TUBB1, TYRP1, UGT2A3, VEGFA, VWC2, WASF1, YES1, YY1

Column: NIHMS1554664-supplement-Sup_DataSet_4.xlsx-GO_BD_AB-Unnamed_98
Genes (70): ABHD6, ACVRL1, ADORA2A, AFDN, ALKAL1, ANK3, ARAP3, ARFGEF3, ARHGEF10, ARRDC3, ATP6V0E1, CAMK2N1, CATSPER4, CDC25B, CELF4, CLK2, COX11, CRHBP, DAAM1, DCAF8, EPB41L5, FGF17, FZD3, GCGR, GDF7, GNAT2, HAND1, HSPD1, IDE, IL6, IQGAP2, KIF4B, LETM1, LRRC55, MECR, MFN2, MICU1, MYO1F, MYO5B, NFATC4, NME7, OPRM1, PDE10A, PFKFB4, PHACTR2, PLEK, PLOD3, PRDM2, RAD1, RGS14, RHBDD1, SCN1A, SEC24C, SGSM1, SH3PXD2A, SIRT1, SLC5A7, SNAP25, SNX14, SPEF1, SYDE1, SYT5, TCF12, TGFB1, TRAPPC4, TRIM46, TSPYL4, UGT2B28, VRK1, YWHAG

Column: NIHMS1554664-supplement-Sup_DataSet_4.xlsx-GO_BD_AB-Unnamed_99
Genes (68): ADCY10, AKAP6, ANKRD27, ATF3, BNIP2, BRCA2, BTBD2, CAMK2G, CD2BP2, CD40, CEACAM5, DRD5, EEF1A2, ERBB4, ERLIN2, FGF9, FN1, GMFB, GNAI2, GNB2, GOLGA4, GRIK2, GRK7, HAO2, HSPH1, IL10, JAK2, KCNC1, KHK, KIF1A, KIF3A, KIF3B, MAPK14, MPL, MYH15, NKX6-1, NPHP3, NPRL2, NR3C1, PACRG, PADI2, PDE4B, PEX11G, PEX14, PINK1, PPP1R9B, PRKAG2, PRKD2, PTMA, PTPN22, RGS2, RGS8, RIN3, RYR1, SEC24A, SERPINA1, SMC3, SMPD1, SRPRB, STX19, SYT11, TBC1D21, THG1L, TNFSF11, TRIM55, TUBA1A, VAX2, ZNF350

Column: NIHMS1554664-supplement-Sup_DataSet_4.xlsx-GO_BD_AB-Unnamed_100
Genes (67): ABL1, ACADM, ACTN4, ADD3, AKAP8, AKT2, ANKRD1, APAF1, APBB2, ARNT, ATP5PB, ATP6V1A, CACNA1H, CBLN1, CDAN1, CDC25B, CDK5, CENPP, CHRM3, CHRNA10, CLK3, DBN1, DOCK10, DOK2, DSG1, DUSP19, ECT2, ENO3, EXOC3L1, F3, FERMT1, FGFR4, FOS, FOXO1, GCK, GSK3A, HES1, HMG20A, HTT, INCENP, INKA2, KCNK13, LRRC26, LY86, MAPK7, MAPRE1, MED10, MYH15, NCAPH, NHERF1, NMD3, NR5A2, PITPNA, PPM1G, PRKAR2A, RAB4B, RABGGTA, RARA, RBBP5, RBP4, RNF175, SCAP, STRN, TBC1D2B, TGFB1, TRIM23, TXN

Column: NIHMS1554664-supplement-Sup_DataSet_4.xlsx-GO_BD_AB-Unnamed_101
Genes (67): ABCD3, ABHD17C, ABTB3, APOE, AQP2, ARL6, AURKC, CCM2L, CHMP4B, CIB1, CLU, DR1, DST, DTNA, E2F1, EIF4G1, ERBIN, EXOC3, FES, FGF19, GBP1, GJC3, GNAT1, H3-5, INSR, KATNB1, KCNIP3, KCNQ4, KDM6B, LRP4, MAPRE1, MED6, MLX, MTPN, MYH3, MYO5A, NSMF, OTOF, PAK1, PAK5, PAQR3, PARD6A, PDX1, PIF1, PIK3R1, PITX2, PKLR, PLCB3, PLK1, PPP1R7, PTGDS, PYM1, RANBP1, RAP1A, RASIP1, RGSL1, RPS19, SCN8A, SERPINC1, SLC25A27, SLC31A1, SNCA, SPRED2, TBC1D16, TNNC1, UNC13A, VLDLR

Column: NIHMS1554664-supplement-Sup_DataSet_4.xlsx-GO_BD_AB-Unnamed_102
Genes (67): ACTR3, AXIN1, BPI, BTBD3, CALM1, CAPZA1, CAV1, CCNE1, CDK5RAP1, CEP76, DAB2IP, DAGLA, DUS2, ENKUR, EPO, ERLIN1, FBH1, GAS6, GNA13, GNAT1, H2AX, HYAL1, IAPP, IGFBP1, IL1A, JPH2, KIF3A, KIF3B, KLHL2, KMT2A, LRRC8B, MAPK1, MEGF8, MYO1D, NEUROD2, NFIB, NIPBL, OTX1, PARP1, PID1, PIK3R2, PIKFYVE, PLPPR5, POLG, PPIH, PRKCD, PRRT2, RAB4A, RCAN3, RGS4, RIPK1, RPRD1B, RPS3, SCN10A, SLC30A3, SORD, SPARC, SSH2, STX3, TBC1D15, TEC, TMED9, TRAT1, UBASH3B, VPS13A, WHAMM, YWHAE

Column: NIHMS1554664-supplement-Sup_DataSet_4.xlsx-GO_BD_AB-Unnamed_103
Genes (67): ACADL, AKT1, ALDOA, ASPA, ATP6V0B, ATP6V1B1, BCAN, C9orf72, CACNA1C, CAPZA2, CCT8, CD300A, CEP192, CEP76, COX5A, CRYAB, CXADR, DDB2, DST, EFNA5, EPHA7, ERRFI1, ESCO1, EXOC4, FGF9, FOXB1, FZR1, GHRH, GJA8, GNAI2, GNPAT, GPSM2, H1-0, HTRA2, ICOS, IFNA6, IL18BP, ITPKA, LRRTM3, MAP1A, MAP1S, MYB, NCOA2, NFKB1, PDE4D, PLPPR4, PPP1CA, RGS8, RYR2, SACK1D, SCN1B, SERPINH1, SH3TC2, SIPA1L3, SLC26A1, SMAD7, SOX10, SPRY1, SPTBN1, STK16, TLX3, TNFAIP2, TRDN, TSC2, UCHL1, VAMP5, WNT2

Column: NIHMS1554664-supplement-Sup_DataSet_4.xlsx-GO_BD_AB-Unnamed_104
Genes (68): ADAP1, APOA1, ARHGAP9, ARHGEF2, ARID2, ASS1, BAG4, BLK, CACNA1C, CARM1, CASQ2, CAT, CCDC88A, CEBPZ, CEP192, CLCN3, COG8, DDX17, DNAJC3, DNMT3A, DUSP7, EPHB2, EZH2, FAIM2, FKBP15, GALK1, GCHFR, GRIA1, HYOU1, IFNA8, ITGB1BP1, KATNAL1, KCNJ11, LPXN, LRRC3C, LRRK2, MST1R, NAA16, NFIC, NOS1AP, NUTF2, PARD3, PASK, PHC2, PIK3CG, PMM2, PRRT2, RAB3GAP1, RGS14, RIT2, RNF125, RTKN, SALL1, SGK1, SKA1, SNCA, SOCS3, STARD3, STX8, STXBP6, SYNPO, TBX20, TGFB1, TIAM1, TRPC6, TUFM, VAMP4, WNT5A

Column: NIHMS1554664-supplement-Sup_DataSet_4.xlsx-GO_BD_AB-Unnamed_105
Genes (67): AKAP1, ANK3, ARFGAP3, ATF2, ATP6V1B1, BMPR1B, CASQ2, CATSPERZ, CCL24, CDK5, CEP43, CNR1, CNTNAP2, COMMD1, CORO1C, CX3CR1, DAB2IP, DAPK1, DLX5, DNAJC27, DUOX1, ECRG4, ENO3, EPAS1, F2RL1, FBXL2, FBXO21, FKTN, FMN2, FZD3, G6PC3, GADD45A, GDF7, GNAQ, GPS1, IKZF4, KANSL1, KCNC3, LRRK2, MLPH, NCKAP1L, NIPSNAP2, NUMB, PANX1, PARD6A, PKD2, PLSCR4, PPP2R1A, PPP4R4, RGCC, RICTOR, RIOK3, SCRIB, SDE2, SEMA4F, SERP2, SMAD7, SNAP25, SOCS1, SRP72, TBC1D10B, TGFB3, TNFRSF14, TRIM63, TSPYL1, VAX1, XBP1

Column: NIHMS1554664-supplement-Sup_DataSet_4.xlsx-GO_BD_AB-Unnamed_106
Genes (68): ACP5, AFTPH, AGFG2, ALOX12, AMPD2, ARRB1, AXIN1, BCL2L11, CAV2, CCNL2, CHRND, CNTN2, CYP1B1, DKK4, DRD2, DRGX, DYNC1I1, EIF3K, EPAS1, EPC1, FGF23, FKBP1B, GHRL, GOLGA4, GPER1, GRM5, INS, IPO4, KCNIP2, KCNJ2, KIF3A, MAPKAPK3, MET, MIB1, MYORG, NECTIN1, NF2, NPAS4, NRGN, OS9, PARD6A, PARP1, PIK3CA, PMAIP1, PPP3CA, PREX1, PYDC1, REP15, RND3, RPE65, SAXO1, SKI, SLC26A6, SLC38A2, SRC, STX8, SURF1, SYT11, TEK, TGFBR1, TMEM59, TRPV4, TSC2, TSPO, TWF1, UBE2B, UVRAG, WIPF1

Column: NIHMS1554664-supplement-Sup_DataSet_4.xlsx-GO_BD_AB-Unnamed_107
Genes (66): AGTPBP1, ALDOA, ALDOC, AP3B1, ARHGAP40, ARPC3, AXIN1, CACNA1D, CAPZA1, CXXC1, DENND6A, DNM1, DST, ENG, ERCC6, EZH2, FBLN5, FGF3, FKBP1B, FOXP1, GGA2, GRB10, H2BC26, HTT, IGFBP4, KCNJ11, KCNS1, KDM3B, KIF5A, LEPR, LMO7, MAPK8IP3, NDUFS2, NPM1, NR4A3, NSMF, NUBP1, PCDH8, PDE1C, PLG, PPP1R3C, PRIM2, PRRX1, PTK2B, QSOX1, RAP1A, RARA, RBFOX2, RGCC, RGS14, RIN1, SFRP2, SHISA9, SLC10A7, SLC17A5, SLC2A1, SOX6, SPPL2A, STK3, STOX1, SYT15, SYT9, TAOK2, TPPP3, WNK2, YWHAG

Column: NIHMS1554664-supplement-Sup_DataSet_4.xlsx-GO_BD_AB-Unnamed_108
Genes (68): ABHD17C, ACAT2, ACOD1, ALKAL1, ANK3, ANKRD1, BMPR1A, CALM3, CCL20, CCL24, CCN4, CCP110, CDC42EP1, COPS5, CORO7, CSK, DACT1, DEAF1, DGKI, DLAT, DUOX2, DUSP4, EMX1, EP300, EXOC3L4, FABP4, FGF8, GBP1, GNA13, GNMT, GRIN2B, H4C16, HERC1, HOMER1, IRGM, KATNAL1, KCNH1, KIF5B, MBP, MCTP1, MEF2D, MMS22L, MYL2, NAA50, NAE1, NDEL1, NFKB1, NLGN1, PARK7, PFKL, PLAU, PPP1R1B, PPP3CA, RASSF8, RET, RHOU, RNF135, RNF144B, RPE65, S100A10, STK11, SYT10, SYT4, TATDN2, TBC1D13, TTN, TWIST1, WHAMM

Column: NIHMS1554664-supplement-Sup_DataSet_4.xlsx-GO_BD_AB-Unnamed_109
Genes (64): ABI1, ACSL1, AKT3, ARHGAP22, ARL2BP, AXL, BCCIP, BLOC1S1, BOK, CALM1, CBS, CBX8, CENPW, CNN3, CREB3L1, CRHR1, DCUN1D5, DMXL2, ELAPOR1, EPHX2, FGF8, FRS2, GJA1, HCN3, HSPB1, HVCN1, IQGAP1, ITPR2, JUN, KIF25, KMO, MAPK3, MFN2, MLC1, MYF6, NDRG2, NKX2-1, PCNT, PHKG2, PKD2, PPP3CC, PRKAA1, PTPRO, RAB11A, RIC1, RNF207, SDC4, SIK1, SOCS5, SRPRA, STRA8, SV2C, SYT3, TCAF1, TFAP2E, TIAM1, TRIP4, TSNARE1, TWIST1, UBR5, UGDH, ULBP1, YWHAG, ZGPAT

Column: NIHMS1554664-supplement-Sup_DataSet_4.xlsx-GO_BD_AB-Unnamed_110
Genes (63): AKT1, ARHGEF10, ASB16, ATP2B2, CAP2, CCND2, CEP152, CLPP, CNIH3, COPA, CPLX3, CTNNB1, CTSG, DOCK8, ECHDC2, EPHX2, EXTL1, FASLG, FBXO11, GNAL, H2BC18, ILK, KCNB1, KPTN, LAMTOR2, MX1, MYF5, NEURL1, NEUROD2, NFE2, NRXN1, NUTF2, PARD6A, PARD6B, PDGFA, PDK1, PGM5, PHETA2, POU4F2, PPARGC1A, PRDX1, PROX1, QARS1, RRAGC, RUSC1, RYR2, SERPINE1, SLC12A4, SLC17A7, SMC3, SOD1, SPRED1, STX11, STXBP1, SYT11, TAF1L, TBC1D10C, TERF1, TNFSF11, TRA2B, USP6, VDAC1, YTHDF3

Column: NIHMS1554664-supplement-Sup_DataSet_4.xlsx-GO_BD_AB-Unnamed_111
Genes (64): ARHGEF18, ATF6, ATP1B2, C4BPB, CALM1, CD80, CFAP263, CLTA, CRY2, CUL4A, DMPK, DPYSL5, GABBR2, GBP3, GFRA1, GPR68, GUCY1A2, IGF2, KCNS1, LEPR, MEFV, METTL8, MIEN1, MTOR, MYO1E, NCK1, NDUFS3, NFIB, OR2A4, OSBP, PDLIM3, PGD, PPP1R9A, PRMT1, PRMT8, PSEN2, PTEN, PTK2B, RACGAP1, RARRES2, RELB, RGP1, RIT2, RP1, RPS6KB1, SAMD9L, SECISBP2, SH3BP5L, SMC6, SMPD1, SNAI1, SNW1, STMN1, STXBP1, SYT4, TBR1, TH, TNFSF4, TNNT2, TRPM2, UBE2S, ULK4, VAMP2, WASF1

Column: NIHMS1554664-supplement-Sup_DataSet_4.xlsx-GO_BD_AB-Unnamed_112
Genes (64): ADRA1A, APOA5, ARRB1, AXL, BMP6, CEP43, CHRNB2, CLIC5, CNGA3, CNR1, CREB1, CTCFL, DAB2IP, DCAF5, DDIT4, DDX5, DISC1, DYNC1I1, EPB41, F13A1, FABP3, FBXO31, GBP1, GLI3, GOT1, GPR88, KIF13A, MAPK7, MED28, MFN2, MGST3, MIF, MTOR, NAP1L4, NR4A2, PABPN1, PFKFB2, PFKM, PIH1D1, POLE3, PPM1E, PPP1R15B, PRNP, PYCARD, PYHIN1, RAD51C, RAP2B, RAPGEF1, RORC, SH3BP4, SLC12A5, SORBS2, SORT1, SSPN, STAC2, STK11, STMN2, STX19, TBC1D17, TIMELESS, TLE5, VASP, VDAC1, ZBTB1

Column: NIHMS1554664-supplement-Sup_DataSet_4.xlsx-GO_BD_AB-Unnamed_113
Genes (62): ABL2, AMFR, ANKRD27, APBB3, APOA4, ARHGAP21, ATP5F1E, CALR, CIZ1, COL3A1, CSK, CX3CR1, DBH, DET1, DTX3L, DUSP18, EGR1, ERCC6, EXOC8, FEZF2, FKBP15, GRIN2A, IFT38, IRF1, KLF7, KMT2A, KPNB1, LHX2, LRP4, LRRTM4, MPHOSPH10, MYO7A, NCOA3, NFKBIA, NPTN, PANK1, PCNT, PIAS4, PIK3CA, PKLR, PPP3CC, RAB29, RAP1B, RHOB, RPS19, SESN2, SGCA, SHANK1, SLC4A10, SLC9A9, SMG5, SPAG1, STARD9, SYNPO, TEKT4, TMEM14B, TNFAIP3, TPD52L1, TRAF2, TTN, UNC13C, VAMP2

Column: NIHMS1554664-supplement-Sup_DataSet_4.xlsx-GO_BD_AB-Unnamed_114
Genes (62): ACP1, ADCY7, APOC3, ARG1, ARHGEF10, ATAD1, ATP5IF1, ATP6V0D1, C5, CBX8, CD276, CDC37, CLDN5, CNR1, CTNNAL1, DENND3, FOXA2, FTCD, GALM, GLRA1, HDAC5, HYCC1, IRS1, KCNK15, LRP8, MACF1, MAPKAPK2, MIF, MYB, NFATC4, NPAS4, NT5C, P2RX4, PBXIP1, PCSK2, PHB1, PID1, PIRT, PPARD, PPP2R1A, PRKAR1A, PRKCA, RAB11B, RAB32, RAB39A, RACK1, RPGRIP1L, RRAGC, SIX3, SMCR8, SSRP1, STAT3, TAFA4, TARS1, TBC1D12, TIMP4, TMEM108, TNFRSF10B, TRPV5, UNC13C, USP22, YWHAZ

Column: NIHMS1554664-supplement-Sup_DataSet_4.xlsx-GO_BD_AB-Unnamed_115
Genes (62): ABITRAM, ADGRB2, ANKFY1, ATM, ATP5MC3, ATP6V0B, BRAF, CACNA1D, CAMKV, CBX4, CCP110, CCT3, CCT7, CD40, CKB, CLSTN3, CNTF, CNTN2, CPEB1, CRHBP, DBN1, DGKQ, DOC2B, ETV2, F10, FGFRL1, GBA1, GIT1, HLF, HOMER2, KCNMB1, KDR, KHDRBS2, KIF23, LYN, MYO5A, NCAPG, P2RY12, PLGRKT, PRMT1, PSCA, PTGES3, PTPN7, RAB14, RACGAP1, RIN1, SACK1E, SGIP1, SLC10A2, SLMAP, SOX14, TACC2, TBC1D5, TCF21, TNFRSF8, TNPO2, TSKS, TUBB4A, TWIST1, UBE2J2, UCHL1, WDR35
